Paper: PMC6403248 (part 1 of 5)
Source: Rummagene, which extracts columns of genes from supplementary tables. Genes are given as human symbols even where the study used another organism, and not in the table's order.

Column: 41467_2019_9028_MOESM6_ESM.xlsx-Annotation-Unnamed_6
Caption: Metascape analyses from the web site http://metascape.org/62. The results are summarized in Supplementary Data **4**  Supplementary Data 4
Genes (466): ABCB10 ABCB4 ABCB6 ACSL5 ACSS1 ACTB ADCK5 ADD2 ADGRG7 ADK AGPAT1 ALAD ALDH1A1 ALG8 ALKBH8 AMMECR1 ANAPC1 AP2A1 APEH APLF APLP2 APOBEC3B AQP1 ARHGEF1 ARHGEF25 ASNS ATP13A3 ATP1B2 ATP5F1A ATP5F1B ATP8A1 AUP1 BABAM2 BAG1 BAG2 BCL2L13 BEX4 BLVRB BNIP3L BOLA3 BTK BUD31 BYSL BZW1 C1QTNF12 CA2 CACHD1 CAMTA1 CARM1 CCNB1IP1 CCNE1 CD82 CDC34 CDC45 CDK2AP2 CDR2 CENPU CENPV CERS2 CETN3 CINP CITED4 CLPTM1 CLTA CLYBL CMTR1 CNIH4 CNR2 COA7 COL5A1 COP1 COPS4 COQ2 COX6B2 CPD CPOX CRIP2 CTSE CYC1 CYTH3 DAP3 DAPK3 DDI2 DDX39A DDX46 DDX49 DERL1 DOHH DONSON DPH3 DUS1L EAPP EEF1D EIF2S1 EIF3C EIF3H EIF3I EIF4G2 EIF5 EIF5A ELOC ELP5 EMC8 EMG1 EMILIN2 EPDR1 EPHX2 EPOR EPS15 ERMAP ESYT1 EXOSC8 EXT1 FAU FCHO1 FECH FIP1L1 FKBP4 FNTB FUBP3 GATA1 GBP2 GBP3 GBP4 GBP6 GBP7 GCLM GDF3 GFI1B GGCT GLO1 GLRX2 GLRX5 GMPPB GNB2 GNL3 GOLM1 GORASP2 GPHRA GPN3 GPSM2 GSTM5 GTF2A2 GTF2H1 H4C12 H4C13 HARS1 HIGD1A HK1 HLA-A HLA-DQA1 HLA-DQB1 HLA-DRB5 HMBS HNRNPA1 HNRNPC HNRNPLL HOPX HPN HRAS HSP90AA1 HSPE1 HSPH1 HTRA2 IDH3A IDNK IFI30 IFRD2 IFT140 IKZF1 IL18BP ILKAP IMMT IRGM ISG20 KCNG2 KEL KIF20A KLF1 KLHDC10 KPNA2 KRAS LACTB2 LAP3 LARP1B LARS2 LGALS9 LMAN1 LMNA LMO2 LRR1 LRRC8C LSM2 LSM3 LUC7L MALSU1 MAP3K7 MAP4K1 MBD3 MCM3 MCRIP2 MECR MED30 MED7 MED8 METAP2 METTL5 MFSD2B MICOS10 MINPP1 MMP14 MNS1 MPP1 MRE11 MRPL15 MRPL21 MRPL30 MRPL35 MRPL42 MRPL52 MRPS11 MRPS18B MRPS18C MRTO4 MTARC2 MTFP1 MTHFD1 MTHFD2 MTNR1A MTNR1B MYC MYCBP MYL11 MYLK3 MYO1D NAA20 NASP NCLN NDUFA10 NDUFA3 NECAP2 NFIA NHP2 NIPA1 NMD3 NME1 NMI NOLC1 NOP56 NOP58 NOP9 NR1I3 NSUN3 NT5C2 NT5DC2 NUDT1 NUDT5 NUDT9 NUP133 NUP85 NXPE2 OAF OAZ1 ODC1 OPTN ORC2 OSGEPL1 OXCT1 PABPN1 PCMT1 PDCD2 PFDN6 PFKM PGM1 PGP PHB1 PHF10 PHF5A PHF6 PIGQ PIH1D1 PKLR PLA2G12A PLEKHJ1 PMM1 PMPCA POC1A PODXL POLA2 POLE POLR3K POP5 PPAT PPP1CC PPP2R1B PRDX2 PRDX6 PRKAA1 PRKAB1 PRKAG1 PRPF3 PSAT1 PSMB10 PSMB9 PSMC3 PSMC6 PSMD5 PSMD9 PSMG3 PTDSS2 PTGER3 PXMP2 RAB4A RAD18 RARS2 RBKS RBM39 RCC2 REEP6 REXO2 RFESD RHAG RHD RMDN3 RNASEH2A RNF141 RPF2 RPL13A RPL22 RPL26 RPL27 RPL35A RPL37 RPP21 RPS12 RPS14 RPS27 RPS28 RPS5 RPS6 RPS7 RPSA RRP8 RSL24D1 SAMD14 SAMHD1 SAPCD1 SAPCD2 SCAMP3 SCLY SCRN3 SDSL SEC11A SEPTIN8 SERBP1 SET SFPQ SH3GLB1 SIGMAR1 SLC11A2 SLC14A1 SLC16A6 SLC25A21 SLC25A3 SLC25A38 SLC25A51 SLC26A1 SLC29A1 SLC35A4 SLC35B1 SLC38A5 SLC40A1 SLC41A3 SLC43A1 SLC71A2 SLIRP SLX9 SMIM1 SNRPA1 SNU13 SP3 SPHK1 SPIRE1 SPNS1 SPTB SRM SRPK1 SRRT SSR2 SSX2IP ST3GAL5 ST3GAL6 STAT1 STEAP3 STK16 STOM STX2 STXBP1 SURF2 SUSD2 SYNGR1 TAF12 TANGO2 TAP1 TARS1 TBCB TBCD TCF3 TCP1 TEX261 TEX30 TFDP1 TFR2 TFRC THOC6 THOP1 TIMM9 TMEM107 TMEM128 TMEM147 TMEM14C TMEM209 TMEM238 TMEM97 TMX1 TNFAIP2 TNFRSF14 TOMM40 TOMM5 TOR1A TPP1 TSEN2 TSPAN33 TSPO2 TUBB3 TXN2 TXNL4A TXNRD2 TYMS U2AF1L4 UBAC1 UBAP2 UBE2A UBE2D3 UBE2L6 UBLCP1 UCK2 UCP2 UROD USP10 USP18 UTP6 WAPL WARS1 WDR12 WDR4 WDR55 WDR74 WDR75 WIPI2 XPNPEP1 YIPF6 ZBP1 ZDHHC13 ZG16 ZNF106

Column: 41467_2019_9028_MOESM8_ESM.xlsx-gene_sets-Unnamed_1
Caption: 19 M2, and 14 M3 patients relative to normal bone marrow cells (n = **5**)  Supplementary Data 5
Genes (48): A1CF A4GALT AAAS AAGAB AAK1 AAMDC AAMP AAR2 AARS2 AASDH AASDHPPT ABAT ABCA1 ABCA7 ABCB1 ABCB10 ABCB7 ABCC1 ABCC4 ABCC5 ABCE1 ABHD2 ABHD5 ABLIM1 ACACA ACBD6 ACER2 ACER3 ACOT1 ACSM3 ADA ADAM19 ADAM28 ADAM33 ADNP ADRB2 AK6 AKAP12 APC ARF3 ASNS BATF C4A CCT4 CD48 CKS1B LMTK1 PRXL2C

Column: 41467_2019_9028_MOESM8_ESM.xlsx-gene_sets-Unnamed_2
Caption: 19 M2, and 14 M3 patients relative to normal bone marrow cells (n = **5**)  Supplementary Data 5
Genes (47): A4GALT AAGAB AARSD1 ABAT ABCA1 ABCB4 ABCC1 ABCC10 ABCC4 ABCE1 ABCF2 ABHD11 ABHD15 ACACB ACADS ACAP1 ACOT1 ACOT2 ACTN1 ACY1 ADAM10 ADAM19 ADAM9 ADAMTS10 ADAMTS3 ADAT2 ADD2 ADM ADRB2 AHCTF1 AK4 AKR1B1 AKT3 ALDH1A1 ANKRD24 ANTXR2 ARAP2 ARF1 ATAD2B ATP1B1 ATXN1 B3GNT5 BCL3 C4B COL4A1 CSTA DDX5

Column: 41467_2019_9028_MOESM8_ESM.xlsx-gene_sets-Unnamed_3
Caption: 19 M2, and 14 M3 patients relative to normal bone marrow cells (n = **5**)  Supplementary Data 5
Genes (49): AATF ABCC4 ABCC5 ABCF1 ABCF2 ABHD2 ABHD4 ABL1 ABR ACAT1 ACBD4 ACOT2 ACOT7 ACOX2 ACSL3 ACYP1 ADAM10 ADAM19 ADAM8 ADAM9 ADD3 ADPRM AEN AGGF1 AGO4 AGPAT4 AHNAK AIF1 AIG1 ALAS1 ALAS2 ALG8 ALOX5AP APP APPL2 ARAP2 ARPP21 ASF1B ASPM BCL2A1 C1GALT1C1 C5orf22 CCR2 CD47 CLEC4E COL4A2 COXFA4L3 CTSG PLP2

Column: 41467_2019_9028_MOESM8_ESM.xlsx-gene_sets-Unnamed_4
Caption: 19 M2, and 14 M3 patients relative to normal bone marrow cells (n = **5**)  Supplementary Data 5
Genes (51): ABCF2 ABHD4 ABI2 ABLIM1 ABTB1 ACACB ACKR3 ACOT11 ACOX3 ACSM2A ACTL6A ACTN1 ACYP1 ADAM19 ADAMTS2 ADAP1 ADAT2 AEN AGA AGFG1 AHCTF1 AHCY AHR AKAP10 AKAP12 AKIP1 AKR1B1 AKR1C3 ALAS2 ALOX5 ANAPC5 ANGPT1 ANTXR2 ANXA5 ARHGAP15 ASNS ASPRV1 ATP1B1 BAALC BIRC5 CCND1 CCNT2 CCR9 CD14 CEP290 CERK CHDH CNR2 CPA3 ELANE SLC35A5

Column: 41467_2019_9028_MOESM8_ESM.xlsx-gene_sets-Unnamed_5
Caption: 19 M2, and 14 M3 patients relative to normal bone marrow cells (n = **5**)  Supplementary Data 5
Genes (49): ABI2 ABTB1 ACAA1 ACIN1 ACLY ACRV1 ADA ADAM8 ADAMTSL4 ADCY3 ADIPOR1 ADSS2 AGO3 AHSA1 AIF1 AIM2 AIMP1 AK2 AKR1B1 AKR1C3 ALDH1A1 ALG11 ALOX5 ALOX5AP ANGEL2 ANGPT1 ANPEP AOAH APAF1 APP AQP9 ARHGAP6 ASS1 ATF7 ATRX BCR BLNK C1GALT1C1 CCND2 CD177 CD46 CD48 CNN3 COTL1 CPA3 CRIM1 CSF2RB EREG TBCA

Column: 41467_2019_9028_MOESM8_ESM.xlsx-gene_sets-Unnamed_6
Caption: 19 M2, and 14 M3 patients relative to normal bone marrow cells (n = **5**)  Supplementary Data 5
Genes (52): ABLIM1 ACAT2 ACSS2 ACTA2 ACTN1 ADAM28 ADAP1 ADORA1 ADORA2A ADRB3 ADSL AGK AGTPBP1 AHR AIFM1 AKAP12 AKAP13 AKT3 ALCAM ALDH3A2 ALG3 AMBRA1 AMPD3 ANK1 ANKIB1 ANKRD44 AOAH AP1AR AQP9 ARFGEF2 ARHGAP22 ARHGAP25 ARMCX6 ASPM ATAD5 ATG14 B3GNT5 B4GALT6 BLVRA BST1 CCDC91 CD151 CD72 CD74 CDCA3 CDV3 CRKL CSNK1D DAPP1 DCAF8 DNTT H3C2

Column: 41467_2019_9028_MOESM8_ESM.xlsx-gene_sets-Unnamed_7
Caption: 19 M2, and 14 M3 patients relative to normal bone marrow cells (n = **5**)  Supplementary Data 5
Genes (50): ACADVL ADAMTS10 ADAMTS2 ADCY3 ADCY9 ADIPOR1 ADRA2C AFG3L2 AHCTF1 AIG1 AKAP13 AKAP8L AKR1B1 AKR1C1 ALCAM ALDH1A1 ALDH7A1 AMBRA1 AMN ANK1 ANKRD12 ANKRD13D ANTXR2 APAF1 ARFIP1 ARG1 ARHGEF12 ARL11 ARL4C ASAH1 ASPM ATIC ATP6V0A1 AVEN BTG2 C1orf21 CCND1 CD300LF CD46 CD96 CHDH CHIT1 COMMD9 CPNE3 DEPTOR DIAPH3 EMP1 ERICH1 LYST PALM2AKAP2

Column: 41467_2019_9028_MOESM8_ESM.xlsx-gene_sets-Unnamed_8
Caption: 19 M2, and 14 M3 patients relative to normal bone marrow cells (n = **5**)  Supplementary Data 5
Genes (50): ACLY ADORA2A ADPGK ADRB2 AGFG1 AHNAK AHNAK2 AHR AIFM1 AIMP2 AKIRIN1 AKR1C3 AKT3 ALAD ALDOC ALG8 ANK3 ANKRD49 ANLN AP3M2 APEX2 APLP2 AQP1 ARHGAP17 ARL1 ARL5A ARPC4 ASB2 ATM ATP1B3 ATP8B4 AUTS2 BASP1 BCAT1 C8orf88 CCL3L3 CCND2 CD81 CDK5RAP1 CHI3L1 CLEC4D COTL1 CUL4B DPM1 ENTREP3 EPB41L4B EPS8 ESYT1 GLCCI1 MTRR

Column: 41467_2019_9028_MOESM8_ESM.xlsx-gene_sets-Unnamed_9
Caption: 19 M2, and 14 M3 patients relative to normal bone marrow cells (n = **5**)  Supplementary Data 5
Genes (49): ACP1 AGO3 AGO4 AGRN AHCTF1 AHSG AK2 AKR1B1 ALDH6A1 ALOX15 AMY2A ANAPC5 ANKRD12 ANKRD37 ANXA2 APAF1 API5 APIP AQP1 ARFGEF2 ARHGAP19 ARID4B ARL15 ARMCX6 ARRB1 ASNS ASXL2 BCAT1 BCL2A1 BEX4 BIN2 BIRC5 BTG3 CALN1 CD151 CD300A CD9 CHST15 CLEC4E CMA1 CRIP1 DCP2 F13A1 FAM107B FCGR2A FFAR2 GDPD3 GLS NUSAP1

Column: 41467_2019_9028_MOESM8_ESM.xlsx-gene_sets-Unnamed_10
Caption: 19 M2, and 14 M3 patients relative to normal bone marrow cells (n = **5**)  Supplementary Data 5
Genes (50): ACSS1 ACTMAP AGTPBP1 AKAP1 AKAP13 AKAP6 AKR1C3 ALDH1B1 ALOX5 ANGEL2 ANGPT1 ANGPT2 ANXA5 AOAH AP3B1 APLP2 APOL2 APPBP2 ARHGDIA ARHGEF40 ARPC1A ASAH1 ATAD5 ATF1 ATF5 ATG16L2 ATP1B2 BCL2A1 BCL2L11 BFSP2 BHLHE40 BIRC3 BLVRA BSPRY CBX1 CD79B CEP68 CHST15 CLU CPA3 CSTA DCUN1D1 DIO2 F2R FUT8 FZD6 GNPTAB IL17RE LCK PALM2AKAP2

Column: 41467_2019_9028_MOESM8_ESM.xlsx-gene_sets-Unnamed_11
Caption: 19 M2, and 14 M3 patients relative to normal bone marrow cells (n = **5**)  Supplementary Data 5
Genes (51): ACTR1A AHNAK AKR1C1 ALCAM ALDOB ALG8 ALPL AMMECR1 ANAPC16 ANK1 ANPEP ANXA2 AOAH APC APOBEC2 APPBP2 APPL1 AREG ARHGEF12 ARL11 ARV1 ASNSD1 ATF2 ATL3 ATM ATP11C ATP6V0A1 BCL6 BEX4 BIRC3 BIRC6 BNIP3 BTG2 BUB1 C12orf57 C1QBP CCDC34 CDK5R1 CHST15 CLEC4A CNRIP1 CSF1R DAB2IP DNM2 ENTREP3 GIMAP4 GUCA1B IFI16 IL7R NDN RIGI

Column: 41467_2019_9028_MOESM8_ESM.xlsx-gene_sets-Unnamed_12
Caption: 19 M2, and 14 M3 patients relative to normal bone marrow cells (n = **5**)  Supplementary Data 5
Genes (51): AEN AIG1 ALAS1 ALDH1A1 ALKBH1 ALKBH8 ANAPC1 ANGPT1 ANXA2 ANXA5 AP1S2 API5 AQP3 ARF5 ARFIP1 ARHGAP25 ARHGEF12 ARPC1A ARPC4 ASB12 ATF2 ATF7IP ATL3 ATP11A ATP2A2 BCL11A BGN BHLHE40 BLNK BNIP3L BTG1 C1QBP C1orf21 C21orf91 CD109 CHST1 CLEC4D CNOT8 COXFA4L3 CPA3 CSF2RB DDIT4 DMXL1 ESYT1 FCGR2A GP5 HDIP1 IL31RA ITSN1 KANSL1L SERPINF1

Column: 41467_2019_9028_MOESM8_ESM.xlsx-gene_sets-Unnamed_13
Caption: 19 M2, and 14 M3 patients relative to normal bone marrow cells (n = **5**)  Supplementary Data 5
Genes (50): AGA AK4 ALDH6A1 ALOX15B AMY2A ANKH ANKS6 ANLN AOAH APLP2 AR ARGLU1 ARHGAP26 ARIH2 ARL4A ARPC1B ASRGL1 ASXL2 ATF3 ATG12 ATG14 ATP6V1B2 BACH2 BCL2L1 BLVRA BLVRB BOP1 BTG1 C3 C8orf88 CA1 CALCRL CCNA1 CDKN3 CFAP298 CLEC1B CNN3 COL5A1 CST7 CTSW DMAC2L DNAJB14 DUSP6 FDFT1 FOS HBA1 ITGB7 KLHL24 LCK XRN2

Column: 41467_2019_9028_MOESM8_ESM.xlsx-gene_sets-Unnamed_14
Caption: 19 M2, and 14 M3 patients relative to normal bone marrow cells (n = **5**)  Supplementary Data 5
Genes (49): AGBL5 AK9 ALOX15 ANGEL2 ANGPT2 ANKRD55 ANPEP ANXA4 APPL1 AQP2 ARHGAP11A ARHGAP22 ARID4B ARV1 ASAP1 ASF1B ASPH ATAD2B ATF6B ATF7IP ATM ATP1B1 ATP6V1C1 BCL6 BLVRA BRCA2 BRIX1 C3 C3AR1 C8orf88 CALN1 CAPN3 CAST CCL3L3 CD34 CENPF CLEC4A COL19A1 COX4I1 CTSZ DR1 DSP ELK3 GFER GIMAP4 HBA2 LDHB MTMR9 NEK3

Column: 41467_2019_9028_MOESM8_ESM.xlsx-gene_sets-Unnamed_15
Caption: 19 M2, and 14 M3 patients relative to normal bone marrow cells (n = **5**)  Supplementary Data 5
Genes (49): AHCYL1 ALOX5 AMN1 ANK1 ANO6 AP1S2 AP2A2 APBB2 AREG ARHGEF7 ARL4C ARL6IP5 ATF1 ATF7 ATG13 ATG16L2 ATG4B ATL3 ATP1B1 ATP8B4 ATRX AURKA AZI2 BCL7A BYSL C11orf68 C5AR1 C9orf43 CA1 CABLES1 CAST CCDC34 CCL5 CCR1 CD38 CLEC4C CPED1 CRHBP DUSP6 DYRK2 DYRK3 EMID1 FABP5 GP5 GPHRA HBB MPEG1 MYLK OCIAD1

Column: 41467_2019_9028_MOESM8_ESM.xlsx-gene_sets-Unnamed_16
Caption: 19 M2, and 14 M3 patients relative to normal bone marrow cells (n = **5**)  Supplementary Data 5
Genes (49): AIFM1 ANAPC5 ANKRD2 ANPEP AREG ARHGAP22 ARHGAP6 ARHGEF12 ARID4A ARPC1A ART1 ASXL2 ATG12 ATP11A ATP2A2 ATP7B ATP8B4 ATXN7L1 AURKA B3GALT6 B4GALT1 BACE2 BFSP2 C19orf25 CAD CALU CAMP CAST CBX1 CCNA1 CCR1 CD109 CD1D CDK14 CRIM1 CSF1 CSF2RA EDEM3 ELK3 EPB41L4B FAH FAR1 FSAF1 GPHRB HNRNPAB IFI16 MYL10 OXR1 PAPSS2

Column: 41467_2019_9028_MOESM8_ESM.xlsx-gene_sets-Unnamed_17
Caption: 19 M2, and 14 M3 patients relative to normal bone marrow cells (n = **5**)  Supplementary Data 5
Genes (48): AK2 ANKFY1 ANXA2 AP3M2 ARHGAP9 ARIH1 ARIH2 ARL4A ARV1 ASF1A ASPH ATF7IP2 ATP6V1B2 ATP7B ATRAID ATXN2L ATXN7L1 BARD1 BAZ2B BBS10 BET1 BIRC6 C1RL CAD CADM1 CAMSAP2 CCDC149 CCDC34 CCDC91 CCNT1 CD164 CD1D CD22 CD59 CDK5 CSNK1E CTDSPL CTSH EFCAB14 EPHA7 FCGR2B GBP2 HEXB IFI16 ITGA2B NDN PHACTR2 PRG2

Column: 41467_2019_9028_MOESM8_ESM.xlsx-gene_sets-Unnamed_18
Caption: 19 M2, and 14 M3 patients relative to normal bone marrow cells (n = **5**)  Supplementary Data 5
Genes (50): AKAP12 ANKRD13D AP1S1 APBB2 ARFGEF1 ARHGEF12 ARRDC4 ASCC1 ATAT1 ATF3 ATP11A ATPAF1 ATXN1 ATXN3 AZIN1 B4GALT1 BACH1 BCAT1 BCL2A1 BEX1 BIRC5 BLNK C3AR1 CAMSAP2 CCDC71L CCDC86 CCL3L3 CCNA2 CCNB1IP1 CD22 CD36 CD59 CD68 CDCA7 CEP63 CTSS DNTT DPPA4 EXOC6 FBXO28 FFAR2 FLT3 GEM HVCN1 ITGA2B KRT80 NKG7 PRG3 RB1CC1 RLIG1

Column: 41467_2019_9028_MOESM8_ESM.xlsx-gene_sets-Unnamed_19
Caption: 19 M2, and 14 M3 patients relative to normal bone marrow cells (n = **5**)  Supplementary Data 5
Genes (48): AKR1B1 ANKRD35 APOD AQP1 ARHGAP26 ASPM ATF6B ATG12 ATG9A ATP13A2 ATXN7L1 AUP1 AVPR1A B2M BAZ2B BLVRA BNIP1 BRD8 BTG3 C1RL C5orf24 CCDC59 CCL3L3 CCL4 CCNE1 CCT2 CD151 CD36 CD48 CD69 CDH2 CHCHD3 CYBB DMAC2L DPP7 DSG2 FBP1 FBXO30 FERRY3 FNBP4 FSTL4 GPR65 IFI30 KRT80 MYCN PROM1 RICTOR SERPINF1

Column: 41467_2019_9028_MOESM8_ESM.xlsx-gene_sets-Unnamed_20
Caption: 19 M2, and 14 M3 patients relative to normal bone marrow cells (n = **5**)  Supplementary Data 5
Genes (50): AKT1 ANKRD44 APOOL ARHGAP35 ARHGAP6 ASXL1 ATIC ATM ATP6V0A2 AURKA BAALC BCAM BCAR3 BCL2L11 BDP1 BLVRB BOP1 BTLA C12orf43 C14orf119 C3AR1 CAPN15 CASP1 CCL4 CCR1 CCR5 CCT5 CD164 CD177 CD37 CD55 CD79A CD96 CDK14 CDKN3 CHD1L DERL3 DTD1 DTX1 FBXO8 FLT3 FPR1 GALR3 HPSE L1CAM LCP2 RAD54L RPL15 SELP SMIM10L1

Column: 41467_2019_9028_MOESM8_ESM.xlsx-gene_sets-Unnamed_21
Caption: 19 M2, and 14 M3 patients relative to normal bone marrow cells (n = **5**)  Supplementary Data 5
Genes (50): AKT2 ANTXR2 ARHGAP22 ARID2 ARRDC3 ATAD5 ATP10A ATP11C ATP1B1 ATRX BBIP1 BBS2 BCL2 BCL2L1 BHLHE40 BNIP3L BUB1 BZW2 C1orf162 C5orf22 CASP8 CBFB CCR5 CD163 CD177 CD300LF CD34 CD48 CDC25A CEBPB CENPF CEP19 CHEK1 CLEC1B CLEC9A DMKN DTX3 EBF1 FBXO9 FN1 GATM GNPTAB IL17RE LIPG MLLT3 MOSMO S100A10 SPATS2 ST6GAL1 TJP1

Column: 41467_2019_9028_MOESM8_ESM.xlsx-gene_sets-Unnamed_22
Caption: 19 M2, and 14 M3 patients relative to normal bone marrow cells (n = **5**)  Supplementary Data 5
Genes (50): ALDH1A1 ANXA11 ARHGAP33 ARID5B ARRDC4 ATAT1 ATP2B1 ATP2C1 ATP6V0A2 ATXN1 BCL11A BCL2L10 BHLHE40 BIN2 BIRC5 BORA BRD8 C18orf54 C3orf80 C5orf24 CABLES2 CBL CCNA1 CD200R1 CD320 CD79A CD84 CDC6 CEACAM1 CENPH CFH CHST2 CIITA CLK1 CNNM4 CZIB DRAM1 EIF4H ESPL1 FPR2 GCAT GNAQ HLA-A IL33R LPL MMP2 TAF9 TMEM98 TREML1 TRIP11

Column: 41467_2019_9028_MOESM8_ESM.xlsx-gene_sets-Unnamed_23
Caption: 19 M2, and 14 M3 patients relative to normal bone marrow cells (n = **5**)  Supplementary Data 5
Genes (48): ALDH7A1 ANXA2 ARMC8 ASB6 ATF3 ATG14 ATP7B ATXN3 BAALC BCL2L2 BCL6 BLNK BNIP5 BOD1L1 C14orf93 C1GALT1C1 C7orf25 CA2 CCDC88B CD200R1L CD34 CD79B CD86 CDC20 CDCA2 CELA1 CENPU CHCHD10 CHCHD7 CHST2 CKLF CLK4 CORO2A CSTA DMAC2L EBI3 ELOVL5 GPATCH2L GPR18 GSN HLA-G ISOC1 MGST2 PLEK PRXL2A TMEM273 UBXN7 VAT1

Column: 41467_2019_9028_MOESM8_ESM.xlsx-gene_sets-Unnamed_24
Caption: 19 M2, and 14 M3 patients relative to normal bone marrow cells (n = **5**)  Supplementary Data 5
Genes (48): AMT ANXA8 ASAP1 ASCC1 ATF7IP ATP9A ATPAF2 ATXN7L1 BAZ1A BCAT1 BCLAF1 BLM BLVRA BRD2 C11orf16 CAPZA2 CASP1 CCNT2 CD55 CD83 CD86 CDC45 CDKN3 CENPW CHD9 CHI3L1 CHPF2 CISH CKAP4 CLEC11A COXFA4L3 CPEB4 CPLX2 CTSB EGR1 FADS3 FAM174C FEN1 GZMA HGSNAT HLA-DMB ID2 LCN2 MPO MTRES1 PLXDC2 RBIS VPS13B

Column: 41467_2019_9028_MOESM8_ESM.xlsx-gene_sets-Unnamed_25
Caption: 19 M2, and 14 M3 patients relative to normal bone marrow cells (n = **5**)  Supplementary Data 5
Genes (46): ANKH ANXA8L1 ASH1L ATAD5 ATG2B AUH AURKB BACH2 BAZ2B BDH2 BEX1 BOP1 BPNT1 BTG3 C19orf38 C9orf40 CADM1 CARD6 CASP8 CCPG1 CD9 CDCA2 CEBPZ CENPI CEP57 CITED4 CLEC7A CLGN CLIP3 CNDP2 CPNE2 CREBRF CTSH EHD3 FH FHL1 HBA1 HLA-A HLA-DQA1 IFT80 ILRUN LILRB4 MRPL28 RUNX1 VMA22 ZFAND6

Column: 41467_2019_9028_MOESM8_ESM.xlsx-gene_sets-Unnamed_26
Caption: 19 M2, and 14 M3 patients relative to normal bone marrow cells (n = **5**)  Supplementary Data 5
Genes (48): AOAH AP1B1 ASXL2 ATP6V1A ATXN2L B3GALT5 BBS10 BCL2L11 BID BIRC5 BRAP BRCA1 C3AR1 CALCOCO1 CALU CAMK2B CASP1 CBL CCDC126 CD44 CDCA5 CDH1 CENPF CHCHD10 CHCHD3 CLEC4A CLTB CNKSR3 CNPPD1 COMTD1 COX15 CTSB CTTN CXCL2 ELL2 EPX FHL1 GALNT2 HBA2 HDIP1 HLA-DQB1 HLA-G IL18RAP LRG1 MS4A3 QTGAL STX3 ZNF638

Column: 41467_2019_9028_MOESM8_ESM.xlsx-gene_sets-Unnamed_27
Caption: 19 M2, and 14 M3 patients relative to normal bone marrow cells (n = **5**)  Supplementary Data 5
Genes (45): AP1M1 APMAP ATAD2 AUP1 B4GALT1 B4GALT4 B4GALT6 BBX BCL6 BLNK BRD9 BRIP1 C1orf54 C5AR1 CAMK1D CAMK2G CCDC127 CCDC88B CD86 CDCA8 CDKN1A CKB CLEC4C CLIP3 CLU COG5 CPA3 CPAP CRELD2 CRHBP CTSH CYP11A1 CYP7B1 EML4 F10 FKBP11 H2AZ2 HBB HLA-E ID2 IL1R2 LYPD6B MTHFD2 TEK ZNG1A

Column: 41467_2019_9028_MOESM8_ESM.xlsx-gene_sets-Unnamed_28
Caption: 19 M2, and 14 M3 patients relative to normal bone marrow cells (n = **5**)  Supplementary Data 5
Genes (47): AP1S2 APOC2 ATAD2B B4GALT3 BAZ1B BAZ2A BCLAF1 BLVRA BRD8 BTG1 BUB1B BYSL CA1 CALCB CAMSAP2 CANX CCDC137 CCKAR CCND2 CD164 CD93 CDK1 CENPN CHST13 CLHC1 CNDP2 COIL COL5A1 COPS6 CREB1 CSF1 CYB5B CYBB CYTIP DLK1 ENTPD1 FKBP14 H3-3A HSPA1A IER3 IFI16 IVNS1ABP MAPK12 MTMR9 QTGAL TENT5C TGFB1

Column: 41467_2019_9028_MOESM8_ESM.xlsx-gene_sets-Unnamed_29
Caption: 19 M2, and 14 M3 patients relative to normal bone marrow cells (n = **5**)  Supplementary Data 5
Genes (47): AP2A2 APOC4 ATL2 B4GALT6 BAG1 BAZ2B BCL2L11 BICD1 BRIP1 C11orf58 C19orf53 CA2 CALCB CAMP CBLB CCDC170 CCNT2 CD300A CD3D CD96 CDCA7L CDIN1 CDT1 CENPU CISH CNN3 CNOT4 COX6B2 CPA3 CPED1 CTDSPL CUL4B CYP51A1 DCTN4 DNASE1L1 ELL2 EPB42 FCN1 GALNT12 H3-3B HSPA1B IER5 ITGB1 KIFAP3 MTX1 NOL6 TJP1

Column: 41467_2019_9028_MOESM8_ESM.xlsx-gene_sets-Unnamed_30
Caption: 19 M2, and 14 M3 patients relative to normal bone marrow cells (n = **5**)  Supplementary Data 5
Genes (46): AP2M1 AQP3 ATM BCCIP BLMH BLZF1 BMP2K BTG3 BYSL C17orf75 C1orf35 C1orf54 CALCOCO1 CAST CBLB CCNT1 CCNT2 CCPG1 CDC42EP3 CDH10 CDK5 CENPW CEP55 CITED2 CPD CPLX2 CPOX CPT1A CRHBP CTNNAL1 CUL5 DDX21 DNAJB4 DUSP4 EPB42 EPOR FNDC3B GCNT2 HBS1L IFITM3 IL18R1 JAK1 KLF9 MYLK NTF3 TREML1

Column: 41467_2019_9028_MOESM8_ESM.xlsx-gene_sets-Unnamed_31
Caption: 19 M2, and 14 M3 patients relative to normal bone marrow cells (n = **5**)  Supplementary Data 5
Genes (45): AR ARF1 ATP11C BCL2L10 BLNK BOD1L1 BTG3 BZW2 C1QBP C2orf68 CA1 CCDC125 CCDC8 CCL3L3 CD163 CD209 CD244 CDHR5 CDK1 CDV3 CEP83 CFH CHID1 CLCN5 CRISPLD2 CRYGD CTBP1 CUTA DCK DDX31 DIAPH3 EGR1 EIF2D EPOR FOSB GINS2 HMCES IL1R1 KLF9 KLHL24 KLHL28 NCAM1 OSBPL5 PRMT2IP TENT5C

Column: 41467_2019_9028_MOESM8_ESM.xlsx-gene_sets-Unnamed_32
Caption: 19 M2, and 14 M3 patients relative to normal bone marrow cells (n = **5**)  Supplementary Data 5
Genes (45): ARFGAP2 ARFGEF1 ATP6V1D BCOR BMP8A BPTF C1orf35 C4A C6orf62 C8orf88 CA11 CALU CCDC14 CCL4 CCND3 CD44 CD79A CDH2 CDK10 CEBPB CETN2 CHCHD7 CKS1B CLEC7A CTBP2 CTSO CXCL2 CYBB CYFIP1 DDX11 DNPH1 DPPA4 EGR2 ELF4 EZH1 FBXO34 GDF3 GPATCH4 HNRNPH1 IL2RG KPNA4 LCN2 LYST NUCB1 PDGFRB

Column: 41467_2019_9028_MOESM8_ESM.xlsx-gene_sets-Unnamed_33
Caption: 19 M2, and 14 M3 patients relative to normal bone marrow cells (n = **5**)  Supplementary Data 5
Genes (46): ARHGAP19 ARL11 ATP8B4 BGN BKGD BUB3 C4B CA12 CALN1 CAMKK2 CANX CCDC167 CCDC88A CCND3 CCNG2 CD47 CD79B CDH6 CDV3 CELF2 CFH CKS1B CLEC3B CLPTM1L CMA1 CTSB CYBRD1 CYFIP1 CYLD CYTH3 DHX29 DRG2 DSG2 ELOVL7 ENKUR EZR FBXO9 GNAZ HELLS HPS4 IL4R LARP4B LFNG MEF2C NUSAP1 PDK1

Column: 41467_2019_9028_MOESM8_ESM.xlsx-gene_sets-Unnamed_34
Caption: 19 M2, and 14 M3 patients relative to normal bone marrow cells (n = **5**)  Supplementary Data 5
Genes (46): ARID1A ASH1L ATRX BLNK C19orf53 CABYR CANT1 CAPRIN2 CCL3L3 CCNA2 CCNB1IP1 CCNI CCNL2 CCR1 CD83 CDK11A CDV3 CEP170 CFHR1 CLGN CMSS1 COMMD4 CPA3 CPAP CYLD CYP51A1 DAPK1 DNASE1L3 DNTT DOK3 DTD1 DUT ENO2 FBXO34 FCER1A FCER1G GP1BA HLF ILF3 IRF8 LIN7C LYST MMP8 OLFM1 PDXDC1 UQCC6

Column: 41467_2019_9028_MOESM8_ESM.xlsx-gene_sets-Unnamed_35
Caption: 19 M2, and 14 M3 patients relative to normal bone marrow cells (n = **5**)  Supplementary Data 5
Genes (45): ARL4C ASNS ATXN2 BTD CACNA1F CADM1 CAPZA2 CCNB1 CCNL1 CCT5 CD164 CD177 CD1D CDH1 CDKN2C CEBPB CELF2 CEPT1 CHAC2 CHI3L1 CLU CNPY2 CPD CSE1L DAPK1 DLG1 DNTT DSG2 DTX3 E2F2 EGR1 EXOC6 FBXW7 FECH FRY GP1BB IGLL1 IRGQ LPXN MAP3K2 MARCKSL1 MMP9 MOSMO PADI2 PGR

Column: 41467_2019_9028_MOESM8_ESM.xlsx-gene_sets-Unnamed_36
Caption: 19 M2, and 14 M3 patients relative to normal bone marrow cells (n = **5**)  Supplementary Data 5
Genes (46): ARMC8 ASS1 ATXN7 BUB3 C1orf50 CACNG4 CALML3 CASC3 CCNB2 CCNT1 CD109 CD200R1 CD300A CD302 CDKN2A CENPA CEP152 CEP170 CFLAR CLEC12A CLPTM1 CNPPD1 COCH CPNE2 CST3 DCTPP1 DDI2 DPEP2 DUT EIF2AK1 EIF2B3 EMC9 ESPL1 FADD FCGR3A FGL2 FXYD6 GP5 IPO11 KAT7 LY86 MAX MMP9 MYCN PAPSS2 RAPSN

Column: 41467_2019_9028_MOESM8_ESM.xlsx-gene_sets-Unnamed_37
Caption: 19 M2, and 14 M3 patients relative to normal bone marrow cells (n = **5**)  Supplementary Data 5
Genes (46): ARPC1A ATG13 ATXN7L1 C10orf88 CACTIN CAMK2B CCT6A CD200R1L CD38 CD3D CD44 CDC5L CDKN1B CEP152 CEP97 CES2 CFLAR CFP CNOT6 CNR2 COG5 COPS3 CSF2RB CTNNBL1 DENND5A DERA DUSP22 DYNLL1 EIF2S3 ELOVL7 EMID1 ETS2 FCGR3B FGR GAB2 GPC1 ITGA2B LAPTM5 MBNL1 ME2 MTRES1 MYCN NDST1 PGP RASL11B VCF1

Column: 41467_2019_9028_MOESM8_ESM.xlsx-gene_sets-Unnamed_38
Caption: 19 M2, and 14 M3 patients relative to normal bone marrow cells (n = **5**)  Supplementary Data 5
Genes (45): ARPP21 ATP11A BAZ2B C1orf21 C6orf62 CAMKK2 CASP4 CD274 CD59 CD69 CDH2 CEP135 CEP97 CHIC2 CHMP5 CHRNA5 CISH CKB CNTRL COCH COMMD10 COQ3 CTPS1 CXCR2 DERL1 DNAJC9 DUSP3 DZIP3 EPDR1 ERMP1 EXO1 FGL2 G0S2 GNA15 HDC JAKMIP2 LEF1 MBP NFKB2 PABPC1 PHETA2 PRDX2 PRDX4 SCIN SIRAL1

Column: 41467_2019_9028_MOESM8_ESM.xlsx-gene_sets-Unnamed_39
Caption: 19 M2, and 14 M3 patients relative to normal bone marrow cells (n = **5**)  Supplementary Data 5
Genes (46): ASB9 ATP1B1 BBX CARD6 CASZ1 CBR4 CD300A CD96 CDC45 CDCA7 CEBPB CEP164 CFL2 CHMP7 CHRNB2 CISH CKAP2 CNN3 COA7 COG5 COPZ1 CPSF3 CTSC CYP11A1 DHFR DNTT DYNC1LI2 EBF1 EPOR ETFDH EZH2 FAM110C FARSB FGR GGA2 H1-0 HK3 KIF15 KPLCE MACROD2 MDFIC OLFM1 PAPOLA PRG2 S100A6 SOCS3

Column: 41467_2019_9028_MOESM8_ESM.xlsx-gene_sets-Unnamed_40
Caption: 19 M2, and 14 M3 patients relative to normal bone marrow cells (n = **5**)  Supplementary Data 5
Genes (46): ATP6AP1 BCKDHB C1QA CASP1 CCDC93 CCNJ CD38 CDC6 CDH2 CDK12 CELF2 CERS2 CHST10 CHST15 CIB2 CKAP2 CLEC12A COCH COQ3 CPLX2 CRHBP CRYGD CTSG DEGS1 DNTT DSTN EGR2 EIF4A1 ERMAP F2RL1 FASN FOXO3 GET3 H4C9 HAGH HNMT KIF4A MED10 OGA PDCD1LG2 PRDX2 PRG3 PRXL2A SATB1 SSTR2 TAFA2

Column: 41467_2019_9028_MOESM8_ESM.xlsx-gene_sets-Unnamed_41
Caption: 19 M2, and 14 M3 patients relative to normal bone marrow cells (n = **5**)  Supplementary Data 5
Genes (46): ATG4B ATXN1 BDP1 CASP4 CCR5 CD55 CDC7 CDH10 CDKN3 CFDP1 CHCHD7 CIRSR CLEC7A CLINT1 CLK4 COTL1 COX11 CPAP CPEB4 CSF1 CSNK1A1 CYBRD1 DDX11 DHRS1 DYNC1LI1 EHBP1 EIF4A3 ETS1 EVL FABP5 FAM3C FBXO6 FCGR1A FPR1 H2AC19 HBA1 HSD11B1 LAPTM4B MLXIP MS4A1 PHGDH PIERCE1 PRKACB RAB14 SERTAD1 STAT1

Column: 41467_2019_9028_MOESM8_ESM.xlsx-gene_sets-Unnamed_42
Caption: 19 M2, and 14 M3 patients relative to normal bone marrow cells (n = **5**)  Supplementary Data 5
Genes (45): ATG9A AZI2 BHLHE40 CACNG4 CBFA2T2 CD84 CDCA7L CDH11 CDK1 CENPF CENPK CFH CHMP5 CKAP4 CLIP1 CMA1 COTL1 CPSF2 CREBZF CTDSPL DCUN1D1 DEGS1 DKKL1 DNAJB9 DYNLT1 EIF2B4 ENSA FADS1 FANCF FDPS FERMT3 FSCN1 G0S2 HBA2 HSD17B11 IFI44L MAGED1 MIMS2 MPDU1 N4BP2L2 POU2AF1 PROM1 RABEPK SH3GLB1 SULF2

Column: 41467_2019_9028_MOESM8_ESM.xlsx-gene_sets-Unnamed_43
Caption: 19 M2, and 14 M3 patients relative to normal bone marrow cells (n = **5**)  Supplementary Data 5
Genes (46): ATP1A1 B4GALT1 BIN2 CACTIN CBR4 CDH1 CDH2 CDH6 CDKN2C CENPH CEP350 CFHR1 CHMP7 CLDN17 CLIP4 CNNM3 CPD CPT2 CTBS CTDSPL CTNNAL1 DENND1A DNASE1L3 DTNBP1 DTWD2 EAF2 EIF2S1 ERLIN2 FBP1 FGF3 FKBP11 FUBP1 GGA2 GNAI1 HBB HSPA1A IFIT1 MAGT1 MXD4 NCOA3 PRXL2A RACGAP1 RBM26 RGS1 SLC15A2 TRIB2

Column: 41467_2019_9028_MOESM8_ESM.xlsx-gene_sets-Unnamed_44
Caption: 19 M2, and 14 M3 patients relative to normal bone marrow cells (n = **5**)  Supplementary Data 5
Genes (44): ATP1B3 BLOC1S2 BTG1 CACYBP CDHR2 CDK14 CEACAM1 CENPU CFLAR CHD3 CHRM3 CLK2 CMTR1 CNRIP1 CPEB4 CRNKL1 CTSA DAPK1 DCTPP1 DLC1 DNTT DUSP1 ECM1 EIF3K EIF4B EXOC7 FANCI FBXO10 FN1 FZD7 GDF3 HAGH HBG2 HERPUD2 HSPA1B IFIT2 MAP3K13 MYL6 NRAS RPL17 S100A10 SATB1 SLFN12L ZNG1A

Column: 41467_2019_9028_MOESM8_ESM.xlsx-gene_sets-Unnamed_45
Caption: 19 M2, and 14 M3 patients relative to normal bone marrow cells (n = **5**)  Supplementary Data 5
Genes (45): ATP2A3 BKGD BOD1L1 CANT1 CCDC88A CDK2 CENPA CENPW CFH CHI3L1 CITED2 CLIP3 CLK4 CLPX COL11A2 CPEB2 CRIP1 CSTF1 CTSC DCTN2 DHFR DPF2 DPM3 EGR1 EI24 EIF4B ENSA FASN FCGR2A FEN1 FOXK2 GEMIN5 GRK6 H2AC4 HBA1 HSPA8 IFIT3 IL1RN MECOM MYLK OGT SCNN1A SCRG1 SDF2L1 SMAD1

Column: 41467_2019_9028_MOESM8_ESM.xlsx-gene_sets-Unnamed_46
Caption: 19 M2, and 14 M3 patients relative to normal bone marrow cells (n = **5**)  Supplementary Data 5
Genes (45): ARMH1 ATP6V0D1 BPNT1 CANX CCNDBP1 CDK4 CENPN CEP68 CFHR1 CIRBP CLK1 CLTA CLUH COL7A1 COPS6 CREBL2 CSF1R CSTF3 CTSS DDX19A DIAPH3 DTL E2F1 EHBP1 EIF4G3 ELOVL7 ERG FCER1A FCN1 FH FUBP1 GEMIN6 GTF3A H2BC14 HBA2 IFI44L IKZF2 IL6 MIF4GD NAV1 OXR1 SELP SGK1 SOX4 SRGAP2

Column: 41467_2019_9028_MOESM8_ESM.xlsx-gene_sets-Unnamed_47
Caption: 19 M2, and 14 M3 patients relative to normal bone marrow cells (n = **5**)  Supplementary Data 5
Genes (45): ATP9A BPTF CALML4 CAPN10 CCNL2 CDKN3 CGRRF1 CHRDL1 CHRNA2 CITED2 CNN2 CNOT1 COASY COQ7 CREBRF CSNK1A1 CTBS CTSC CUL4B DDX3X DKC1 DTX3 E2F2 ELANE EMCN EMILIN2 ERLIN2 FECH FKBP14 FOSL1 GADD45GIP1 GFRA2 H4C6 HBB HIVEP3 IGSF6 IL1RAP IL7R MLLT3 NUCKS1 PAPOLA SFI1 SLC15A2 SYNE1 TCF4

Column: 41467_2019_9028_MOESM8_ESM.xlsx-gene_sets-Unnamed_48
Caption: 19 M2, and 14 M3 patients relative to normal bone marrow cells (n = **5**)  Supplementary Data 5
Genes (45): ATXN7L3B BTAF1 CALR CAPN2 CCPG1 CENPF CHPF CIRBP CKS2 CLEC4E CNTRL COL5A1 CPT1B CSF1 CSGALNACT2 CTSA CTTNBP2NL CYB561 CYBRD1 DHX9 DLGAP5 DUSP22 ECH1 ELP5 ENAH EREG ESD FN1 FOSL2 GALK1 GALNT12 GPHN HBG2 HLF IER5 IL18 INPP4B LGALS3 MND1 PBRM1 PBXIP1 SLC2A3 SMIM10L1 TGFBI TIAM1

Column: 41467_2019_9028_MOESM8_ESM.xlsx-gene_sets-Unnamed_49
Caption: 19 M2, and 14 M3 patients relative to normal bone marrow cells (n = **5**)  Supplementary Data 5
Genes (45): B4GALT3 BUB1B CANX CAPZB CCZ1 CENPK CIB2 CKS1B CMA1 CPEB4 CPNE7 CREB3L2 CRHBP CSNK1E CSRP3 CTSC CYBRD1 DCUN1D1 DNAJB12 DNAJC12 EBF1 EIF3I EPB41L2 EXOSC1 F2R FAM149B1 FPR2 GANAB GART GCNT2 GRIA3 HLA-DQA1 IFT80 IL27RA IMPACT IRF1 LSP1 MNS1 PELI1 PHIP SLC44A1 SOCS3 TGFBR2 TNFSF12 ZFTRAF1
